Source: Rummagene, which extracts columns of genes from supplementary tables. Genes are given as human symbols even where the study used another organism, and not in the table's order.

Genes (674): ABCA1, ABCA3, ABCA5, ABCB9, ABI3BP, ACADS, ACTBL2, ADAM17, ADAM8, ADGRF5, ADGRL1, AHR, AIF1L, ALDH4A1, ALKBH4, AMBRA1, ANGPT2, ANGPTL4, ANKS3, AP1S3, APOL1, APOL6, ARHGAP35, ARHGEF15, ARID5A, ARL5B, ARMC1, ARMCX1, ASB1, ATF3, ATG10, ATOH8, ATP10D, ATP13A3, ATP5MJ, ATP8B1, ATXN2L, AUNIP, B3GNT5, B4GALT1, B4GAT1, BAG1, BAZ1A, BBC3, BCAP29, BCL2L11, BCL6, BCL7A, BHLHE40, BIRC3, BLZF1, BRD3, BST2, C19orf47, C1QTNF1, C1R, C1S, C21orf58, C2CD4A, C2CD4B, C3, CACFD1, CADM3, CALCRL, CALR, CAPN10, CAVIN1, CAVIN2, CBX2, CBX6, CBX7, CC2D1A, CCDC142, CCDC71L, CCDC85B, CCHCR1, CCL2, CCL20, CCL5, CCNL1, CD274, CD40, CD44, CD47, CD55, CDC25A, CDH5, CDK17, CDR2L, CEACAM1, CEBPD, CETN3, CFLAR, CGAS, CKAP4, CLDN1, CLDN14, CLEC4E, CMPK2, CNDP2, CNKSR3, COL4A5, CORO2A, COXFA4L3, CPNE7, CREM, CRY2, CSF1, CSF3, CSRNP1, CST3, CTHRC1, CTSC, CTSS, CX3CL1, CXCL1, CXCL10, CXCL11, CXCL2, CXCL3, CXCL5, CXCL6, CXCL8, CYLD, CYP1B1, CYTH3, D2HGDH, DAB2, DCDC2, DCTN5, DDX39B, DDX60, DDX60L, DGCR8, DHCR7, DHX58, DIO2, DIXDC1, DNAJC5, DNER, DOCK4, DOCK7, DRAM1, DSCC1, DSE, DSP, DST, DUSP4, DUSP5, DUSP6, E2F2, E2F7, EFNA1, EFNB1, EFNB2, EGFL8, EGFR, EGR1, EMP1, EPSTI1, ERAP1, ERF, ERGIC1, ERN1, ESM1, ETS1, ETS2, ETV7, EVI5L, FAM168A, FAM171A2, FAM216A, FAM217B, FAM43A, FAM53B, FAS, FBN1, FBXO17, FGF5, FHOD1, FLT1, FOS, FOSL1, FOXF1, FOXN3, FOXO4, FST, FSTL1, FXR2, G0S2, GABBR1, GALNT15, GAS2L1, GATAD1, GATD1, GBP1, GBP2, GBP3, GBP4, GBP5, GCC1, GCH1, GCNT2, GDE1, GDF15, GDPD5, GFRA1, GGH, GIT1, GJA1, GK5, GMPR, GPR107, GPR176, GPR180, GREM1, HAUS7, HBEGF, HDAC10, HDAC3, HDAC7, HDAC9, HECW2, HERC5, HERC6, HES6, HEXA, HIF1A, HIF3A, HILPDA, HIVEP2, HLA-A, HLA-B, HLA-F, HMGCR, HMGCS1, HNRNPUL2, HPS3, HSH2D, ICAM1, IDI1, IER3, IFFO1, IFI35, IFI44, IFI6, IFIH1, IFIT2, IFIT3, IFIT5, IFNGR2, IGFBP6, IKBKE, IL15RA, IL17RA, IL1A, IL1B, IL1RN, IL24, IL32, IL4I1, IL6, IL6R, IL6ST, IL7R, ING4, INHBA, INPPL1, INSIG1, INTS6, IQCE, IRAK2, IRF1, ISG20, ITFG2, ITGA2, ITGB1, ITM2B, ITPA, JADE1, JAG1, JAK3, JDP2, JRK, JUN, JUNB, JUND, KBTBD6, KBTBD8, KCNAB3, KCNJ2, KDM4B, KDM6B, KDR, KLF10, KLF4, KMT5C, LACC1, LAMB3, LAMC2, LAMP3, LAP3, LDLR, LEMD3, LGALS3BP, LGALS9, LGMN, LIMS2, LIPA, LIPG, LONRF1, LPAR6, LRG1, LRRC32, LTA, LTB, LTB4R, LTBR, LYN, LYST, MAFF, MAML2, MAN2C1, MANF, MAOA, MARCKS, MARVELD1, MASTL, MAVS, MBD6, MDK, MEGF8, MEN1, METRN, MGMT, MIEF1, MLKL, MLLT6, MLXIP, MPI, MRPS25, MRPS28, MSMO1, MSX1, MT-ATP6, MT-CO3, MT2A, MTSS2, MX1, MX2, MXD4, MYD88, MYL6B, MYO10, MYO1B, NAMPT, NAV3, NBN, NCEH1, NCKAP5, NCOA7, NDRG3, NDST1, NEBL, NEIL1, NEURL3, NFAT5, NFE2L3, NFIA, NFKB1, NFKB2, NFKBIA, NFKBIE, NFKBIZ, NID1, NIPAL3, NKX3-1, NME2, NOCT, NOMO1, NOTCH4, NPC1, NPC2, NPR3, NR2F6, NR4A2, NRP1, NT5C2, NT5C3A, NT5E, NTN4, NUAK2, NUB1, OAS1, OAS2, OASL, OAZ2, OSMR, OSTF1, P2RX4, P2RX7, PACS1, PACSIN3, PANX1, PARD6A, PARP12, PARP14, PCSK7, PDE10A, PDE4A, PDE4B, PDGFRL, PDIA5, PDIA6, PDP1, PDZD2, PECR, PEX26, PFDN6, PHF11, PHLDA1, PHLDB2, PIK3R3, PLA1A, PLA2G4C, PLA2R1, PLAT, PLAU, PLAUR, PLD1, PLEKHA4, PLOD2, PLPP3, PLSCR1, PMAIP1, PNKP, PNPT1, POLDIP3, POLR2E, POMGNT2, POP7, POU2F2, PPIL1, PPM1K, PPP1R12C, PPP1R37, PPP1R3E, PRKACA, PRKAG1, PRR15, PRR7, PSMB9, PSTPIP2, PTPN18, PTPRB, PTPRK, PTX3, RAB11FIP1, RAB3D, RAB5C, RAB8B, RABAC1, RAD51D, RAD54L2, RALGAPA2, RALGDS, RAPGEF5, RBM38, RCAN1, RDH13, RECQL4, RELB, RHBDF2, RICTOR, RIGI, RIPK2, RIPOR3, RND1, RND3, RNF187, RNF19B, RNF213, RNF24, RNF41, RRAD, RSAD2, RTL10, RTP4, RXRA, SAA1, SAA2, SAMD9, SAMD9L, SAT1, SAT2, SCARB2, SCD5, SCMH1, SDC4, SDCBP, SECTM1, SELE, SELENOW, SEMA3A, SEMA3C, SEMA3D, SEMA6C, SERPINB8, SERPINB9, SERPINE2, SFN, SGIP1, SGSM2, SGSM3, SH2B1, SH3BP5L, SHE, SLC11A2, SLC12A2, SLC12A7, SLC15A3, SLC16A12, SLC16A6, SLC25A11, SLC25A28, SLC26A2, SLC2A6, SLC3A2, SLC43A3, SLC4A7, SLC71A1, SLC7A11, SLFN5, SMAD6, SMIM10, SMOX, SNPH, SOD2, SOX12, SOX17, SP110, SPACA6, SPATA33, SPPL2A, SQLE, SQOR, SQSTM1, SRC, SRGAP2C, SRSF1, ST3GAL1, STAP2, STAT1, STAT2, STC2, STEAP1B, STK10, STK16, STK32C, SULT1A1, SULT1A2, SVEP1, SWI5, SWT1, SYNE1, SYNE2, TAP1, TBC1D4, TBCC, TBK1, TBKBP1, TCF3, TECPR1, TENM3, TENT5A, TFAP4, TFPI2, TGFB2, THBS1, THEM6, THEMIS2, THRA, THSD1, TIFA, TIMM8B, TIMP1, TIMP4, TLCD2, TLR2, TLR3, TM4SF1, TMBIM6, TMEM120B, TMEM129, TMEM156, TMEM171, TMEM177, TMEM217, TMEM229B, TMEM87B, TMT1A, TNF, TNFAIP2, TNFAIP3, TNFAIP6, TNFAIP8, TNFRSF10B, TNFSF10, TNFSF13B, TNIP1, TNRC18, TNS3, TPM2, TRAF1, TRAFD1, TRAIP, TRANK1, TRIAP1, TRIB1, TRIM21, TRIM22, TRIM32, TRIM5, TRIM52, TRNP1, TSC22D3, TSEN54, TTC19, TUBA4A, UBN1, UGCG, UNC119, UNC93B1, USP18, USP54, UXS1, VCAM1, VPS26B, VSIG10, VWA5A, WARS1, WSCD1, WTAP, XBP1, XRN1, ZBTB16, ZBTB18, ZC3H12A, ZC3H12C, ZCRB1, ZFPM2, ZFTA, ZFYVE19, ZHX3, ZKSCAN1, ZKSCAN4, ZKSCAN5, ZNF205, ZNF224, ZNF263, ZNF316, ZNF331, ZNF33B, ZNF37A, ZNF419, ZNF48, ZNF500, ZNF526, ZNF589, ZNF692, ZNF697, ZNF778, ZNF785, ZNF865
Column: 41598_2019_55409_MOESM2_ESM.xlsx-BMECs_MafA-Unnamed_2
Caption: 726 genes were found to be differentially expressed in MafA exposed cells (Supplementary dataset **S2**)  Supplementary dataset 2

Genes (675): ABCA1, ABCA3, ABCA5, ABCB9, ABI3BP, ACADS, ACTBL2, ADAM17, ADAM8, ADGRF5, ADGRL1, AHR, AIF1L, ALDH4A1, ALKBH4, AMBRA1, ANGPT2, ANGPTL4, ANKS3, AP1S3, APOL1, APOL6, ARHGAP35, ARHGEF15, ARID5A, ARL5B, ARMC1, ARMCX1, ASB1, ATF3, ATG10, ATOH8, ATP10D, ATP13A3, ATP5MJ, ATP8B1, ATXN2L, AUNIP, B3GNT5, B4GALT1, B4GAT1, BAG1, BAZ1A, BBC3, BCAP29, BCL2L11, BCL6, BCL7A, BHLHE40, BIRC3, BLZF1, BRD3, BST2, C19orf47, C1QTNF1, C1R, C1S, C21orf58, C2CD4A, C2CD4B, C3, CACFD1, CADM3, CALCRL, CALR, CAPN10, CAVIN1, CAVIN2, CBX2, CBX6, CBX7, CC2D1A, CCDC142, CCDC71L, CCDC85B, CCHCR1, CCL2, CCL20, CCL5, CCNL1, CD274, CD40, CD44, CD47, CD55, CDC25A, CDH5, CDK17, CDR2L, CEACAM1, CEBPD, CETN3, CFLAR, CGAS, CKAP4, CLDN1, CLDN14, CLEC4E, CMPK2, CNDP2, CNKSR3, COL4A5, CORO2A, COXFA4L3, CPNE7, CREM, CRY2, CSF1, CSF3, CSRNP1, CST3, CTHRC1, CTSC, CTSS, CX3CL1, CXCL1, CXCL10, CXCL11, CXCL2, CXCL3, CXCL5, CXCL6, CXCL8, CYLD, CYP1B1, CYTH3, D2HGDH, DAB2, DCDC2, DCTN5, DDX39B, DDX60, DDX60L, DGCR8, DHCR7, DHX58, DIO2, DIXDC1, DNAJC5, DNER, DOCK4, DOCK7, DRAM1, DSCC1, DSE, DSP, DST, DUSP4, DUSP5, DUSP6, E2F2, E2F7, EFNA1, EFNB1, EFNB2, EGFL8, EGFR, EGR1, EMP1, EPSTI1, ERAP1, ERF, ERGIC1, ERN1, ESM1, ETS1, ETS2, ETV7, EVI5L, FAM168A, FAM171A2, FAM216A, FAM217B, FAM43A, FAM53B, FAS, FBN1, FBXO17, FGF5, FHOD1, FLT1, FOS, FOSL1, FOXF1, FOXN3, FOXO4, FST, FSTL1, FXR2, G0S2, GABBR1, GALNT15, GAS2L1, GATAD1, GATD1, GBP1, GBP2, GBP3, GBP4, GBP5, GCC1, GCH1, GCNT2, GDE1, GDF15, GDPD5, GFRA1, GGH, GIT1, GJA1, GK5, GMPR, GPR107, GPR176, GPR180, GREM1, HAUS7, HBEGF, HDAC10, HDAC3, HDAC7, HDAC9, HECW2, HERC5, HERC6, HES6, HEXA, HIF1A, HIF3A, HILPDA, HIVEP2, HLA-A, HLA-B, HLA-F, HMGCR, HMGCS1, HNRNPUL2, HPS3, HSH2D, ICAM1, IDI1, IER3, IFFO1, IFI35, IFI44, IFI6, IFIH1, IFIT2, IFIT3, IFIT5, IFNGR2, IGFBP6, IKBKE, IL15RA, IL17RA, IL1A, IL1B, IL1RN, IL24, IL32, IL4I1, IL6, IL6R, IL6ST, IL7R, ING4, INHBA, INPPL1, INSIG1, INTS6, IQCE, IRAK2, IRF1, ISG20, ITFG2, ITGA2, ITGB1, ITM2B, ITPA, JADE1, JAG1, JAK3, JDP2, JRK, JUN, JUNB, JUND, KBTBD6, KBTBD8, KCNAB3, KCNJ2, KDM4B, KDM6B, KDR, KLF10, KLF4, KMT5C, LACC1, LAMB3, LAMC2, LAMP3, LAP3, LDLR, LEMD3, LGALS3BP, LGALS9, LGMN, LIMS2, LIPA, LIPG, LONRF1, LPAR6, LRG1, LRRC32, LTA, LTB, LTB4R, LTBR, LYN, LYST, MAFF, MAML2, MAN2C1, MANF, MAOA, MARCKS, MARVELD1, MASTL, MAVS, MBD6, MDK, MEGF8, MEN1, METRN, MGMT, MIEF1, MLKL, MLLT6, MLXIP, MPI, MRPS25, MRPS28, MSMO1, MSX1, MT-ATP6, MT-CO3, MT2A, MTSS2, MX1, MX2, MXD4, MYD88, MYL6B, MYO10, MYO1B, NAMPT, NAV3, NBN, NCEH1, NCKAP5, NCOA7, NDRG3, NDST1, NEBL, NEIL1, NEURL3, NFAT5, NFE2L3, NFIA, NFKB1, NFKB2, NFKBIA, NFKBIE, NFKBIZ, NID1, NIPAL3, NKX3-1, NME2, NOCT, NOMO1, NOTCH4, NPC1, NPC2, NPR3, NR2F6, NR4A2, NRP1, NT5C2, NT5C3A, NT5E, NTN4, NUAK2, NUB1, OAS1, OAS2, OASL, OAZ2, OSMR, OSTF1, P2RX4, P2RX7, PACS1, PACSIN3, PANX1, PARD6A, PARP12, PARP14, PCSK7, PDE10A, PDE4A, PDE4B, PDGFRL, PDIA5, PDIA6, PDP1, PDZD2, PECR, PEX26, PFDN6, PHF11, PHLDA1, PHLDB2, PIK3R3, PLA1A, PLA2G4C, PLA2R1, PLAT, PLAU, PLAUR, PLD1, PLEKHA4, PLOD2, PLPP3, PLSCR1, PMAIP1, PNKP, PNPT1, POLDIP3, POLR2E, POMGNT2, POP7, POU2F2, PPIL1, PPM1K, PPP1R12C, PPP1R37, PPP1R3E, PRKACA, PRKAG1, PRR15, PRR7, PSMB9, PSTPIP2, PTPN18, PTPRB, PTPRK, PTX3, PWWP3A, RAB11FIP1, RAB3D, RAB5C, RAB8B, RABAC1, RAD51D, RAD54L2, RALGAPA2, RALGDS, RAPGEF5, RBM38, RCAN1, RDH13, RECQL4, RELB, RHBDF2, RICTOR, RIGI, RIPK2, RIPOR3, RND1, RND3, RNF187, RNF19B, RNF213, RNF24, RNF41, RRAD, RSAD2, RTL10, RTP4, RXRA, SAA1, SAA2, SAMD9, SAMD9L, SAT1, SAT2, SCARB2, SCD5, SCMH1, SDC4, SDCBP, SECTM1, SELE, SELENOW, SEMA3A, SEMA3C, SEMA3D, SEMA6C, SERPINB8, SERPINB9, SERPINE2, SFN, SGIP1, SGSM2, SGSM3, SH2B1, SH3BP5L, SHE, SLC11A2, SLC12A2, SLC12A7, SLC15A3, SLC16A12, SLC16A6, SLC25A11, SLC25A28, SLC26A2, SLC2A6, SLC3A2, SLC43A3, SLC4A7, SLC71A1, SLC7A11, SLFN5, SMAD6, SMIM10, SMOX, SNPH, SOD2, SOX12, SOX17, SP110, SPACA6, SPATA33, SPPL2A, SQLE, SQOR, SQSTM1, SRC, SRGAP2C, SRSF1, ST3GAL1, STAP2, STAT1, STAT2, STC2, STEAP1B, STK10, STK16, STK32C, SULT1A1, SULT1A2, SVEP1, SWI5, SWT1, SYNE1, SYNE2, TAP1, TBC1D4, TBCC, TBK1, TBKBP1, TCF3, TECPR1, TENM3, TENT5A, TFAP4, TFPI2, TGFB2, THBS1, THEM6, THEMIS2, THRA, THSD1, TIFA, TIMM8B, TIMP1, TIMP4, TLCD2, TLR2, TLR3, TM4SF1, TMBIM6, TMEM120B, TMEM129, TMEM156, TMEM171, TMEM177, TMEM217, TMEM229B, TMEM87B, TMT1A, TNF, TNFAIP2, TNFAIP3, TNFAIP6, TNFAIP8, TNFRSF10B, TNFSF10, TNFSF13B, TNIP1, TNRC18, TNS3, TPM2, TRAF1, TRAFD1, TRAIP, TRANK1, TRIAP1, TRIB1, TRIM21, TRIM22, TRIM32, TRIM5, TRIM52, TRNP1, TSC22D3, TSEN54, TTC19, TUBA4A, UBN1, UGCG, UNC119, UNC93B1, USP18, USP54, UXS1, VCAM1, VPS26B, VSIG10, VWA5A, WARS1, WSCD1, WTAP, XBP1, XRN1, ZBTB16, ZBTB18, ZC3H12A, ZC3H12C, ZCRB1, ZFPM2, ZFTA, ZFYVE19, ZHX3, ZKSCAN1, ZKSCAN4, ZKSCAN5, ZNF205, ZNF224, ZNF263, ZNF316, ZNF331, ZNF33B, ZNF37A, ZNF419, ZNF48, ZNF500, ZNF526, ZNF589, ZNF692, ZNF697, ZNF778, ZNF785, ZNF865
Column: 41598_2019_55409_MOESM2_ESM.xlsx-BMECs_MafA-Unnamed_5
Caption: 726 genes were found to be differentially expressed in MafA exposed cells (Supplementary dataset **S2**)  Supplementary dataset 2

Genes (381): ABCA1, ABCA3, ABI3BP, ACTBL2, ADAM17, ADAM8, AIF1L, ANGPT2, APOL1, APOL6, ARHGAP35, ARID5A, ARL5B, ARMCX1, ATF3, ATOH8, ATP13A3, B3GNT5, B4GALT1, B4GAT1, BAG1, BAZ1A, BBC3, BCL2L11, BCL6, BHLHE40, BIRC3, BLZF1, C1QTNF1, C1R, C1S, C21orf58, C2CD4A, C2CD4B, C3, CADM3, CAVIN2, CBX2, CBX6, CBX7, CCDC71L, CCL2, CCL20, CCL5, CCNL1, CD40, CD44, CD47, CDH5, CEACAM1, CEBPD, CFLAR, CGAS, CLDN1, CLDN14, CLEC4E, CMPK2, CNDP2, CNKSR3, COXFA4L3, CSF1, CSF3, CTHRC1, CTSC, CTSS, CX3CL1, CXCL1, CXCL10, CXCL11, CXCL2, CXCL3, CXCL5, CXCL6, CXCL8, CYLD, DAB2, DDX60L, DHX58, DIO2, DIXDC1, DNER, DOCK4, DRAM1, DSE, DSP, DUSP4, DUSP5, DUSP6, E2F2, EFNA1, EFNB1, EFNB2, EPSTI1, ERGIC1, ERN1, ESM1, ETS1, ETS2, ETV7, FAM171A2, FBN1, FBXO17, FGF5, FOSL1, FOXF1, FST, G0S2, GALNT15, GAS2L1, GBP1, GBP2, GBP3, GBP4, GBP5, GCH1, GDF15, GJA1, GK5, GMPR, GPR176, GREM1, HBEGF, HDAC9, HECW2, HERC5, HERC6, HES6, HIF1A, HIF3A, HIVEP2, HLA-A, HLA-B, HLA-F, HMGCS1, HSH2D, ICAM1, IER3, IFI35, IFI44, IFIH1, IFIT2, IFIT3, IFIT5, IKBKE, IL15RA, IL1A, IL1B, IL1RN, IL24, IL32, IL4I1, IL6, IL6R, IL7R, INHBA, INSIG1, IRAK2, IRF1, ISG20, ITGA2, JADE1, JAG1, JAK3, JDP2, JUN, JUNB, KBTBD8, KLF4, LACC1, LAMB3, LAMC2, LAMP3, LAP3, LDLR, LGALS9, LGMN, LIMS2, LIPG, LPAR6, LRG1, LRRC32, LTA, LTB, LYN, LYST, MAFF, MAOA, MARCKS, MDK, METRN, MLKL, MSX1, MT2A, MX1, MX2, MXD4, MYD88, MYO10, MYO1B, NAMPT, NAV3, NBN, NCEH1, NCOA7, NDRG3, NEBL, NEURL3, NFE2L3, NFIA, NFKB1, NFKB2, NFKBIA, NFKBIE, NFKBIZ, NID1, NIPAL3, NKX3-1, NOCT, NPR3, NR4A2, NT5C2, NT5C3A, NT5E, NUAK2, NUB1, OAS1, OAS2, OASL, P2RX4, P2RX7, PACSIN3, PANX1, PARD6A, PARP14, PDE10A, PDE4A, PDE4B, PDGFRL, PDP1, PDZD2, PECR, PHF11, PHLDA1, PHLDB2, PLA1A, PLA2G4C, PLA2R1, PLAU, PLAUR, PLD1, PLEKHA4, PLPP3, PMAIP1, PNPT1, POU2F2, PPM1K, PRR15, PRR7, PSMB9, PSTPIP2, PTX3, RAB11FIP1, RAB3D, RAB8B, RALGAPA2, RAPGEF5, RELB, RHBDF2, RICTOR, RIGI, RIPK2, RIPOR3, RND1, RND3, RNF187, RNF19B, RNF213, RNF41, RRAD, RSAD2, RTP4, SAA1, SAA2, SAMD9, SAMD9L, SAT1, SCARB2, SCD5, SECTM1, SELE, SEMA3A, SEMA3C, SEMA3D, SEMA6C, SERPINB8, SERPINB9, SERPINE2, SFN, SGIP1, SHE, SLC11A2, SLC12A2, SLC12A7, SLC15A3, SLC16A12, SLC16A6, SLC25A28, SLC26A2, SLC2A6, SLC43A3, SLFN5, SMAD6, SMIM10, SMOX, SOX17, SP110, SQLE, SQOR, SQSTM1, STAP2, STAT1, STAT2, STC2, STEAP1B, STK10, SULT1A1, SYNE1, TAP1, TENT5A, TFAP4, TFPI2, THBS1, THEM6, THEMIS2, THRA, THSD1, TIFA, TIMP4, TLR2, TLR3, TM4SF1, TMEM156, TMEM171, TMEM217, TMEM229B, TMEM87B, TMT1A, TNF, TNFAIP2, TNFAIP3, TNFAIP6, TNFAIP8, TNFSF10, TNFSF13B, TNIP1, TRAF1, TRAFD1, TRANK1, TRIB1, TRIM21, TRIM22, TRIM5, TSC22D3, USP18, USP54, UXS1, VCAM1, VPS26B, WARS1, WSCD1, WTAP, XBP1, XRN1, ZBTB16, ZBTB18, ZC3H12A, ZC3H12C, ZFPM2, ZHX3, ZNF48, ZNF697
Column: 41598_2019_55409_MOESM2_ESM.xlsx-Common_DEGs_NM_and_MafA-Common_DEGs_in_hBMECs_incubated_with_NM_or_MafA
Caption: 726 genes were found to be differentially expressed in MafA exposed cells (Supplementary dataset **S2**)  Supplementary dataset 2

Genes (382): ABCA1, ABCA3, ABI3BP, ACTBL2, ADAM17, ADAM8, AIF1L, ANGPT2, APOL1, APOL6, ARHGAP35, ARID5A, ARL5B, ARMCX1, ATF3, ATOH8, ATP13A3, B3GNT5, B4GALT1, B4GAT1, BAG1, BAZ1A, BBC3, BCL2L11, BCL6, BHLHE40, BIRC3, BLZF1, C1QTNF1, C1R, C1S, C21orf58, C2CD4A, C2CD4B, C3, CADM3, CAVIN2, CBX2, CBX6, CBX7, CCDC71L, CCL2, CCL20, CCL5, CCNL1, CD40, CD44, CD47, CDH5, CEACAM1, CEBPD, CFLAR, CGAS, CLDN1, CLDN14, CLEC4E, CMPK2, CNDP2, CNKSR3, COXFA4L3, CSF1, CSF3, CTHRC1, CTSC, CTSS, CX3CL1, CXCL1, CXCL10, CXCL11, CXCL2, CXCL3, CXCL5, CXCL6, CXCL8, CYLD, DAB2, DDX60L, DHX58, DIO2, DIXDC1, DNER, DOCK4, DRAM1, DSE, DSP, DUSP4, DUSP5, DUSP6, E2F2, EFNA1, EFNB1, EFNB2, EPSTI1, ERGIC1, ERN1, ESM1, ETS1, ETS2, ETV7, FAM171A2, FBN1, FBXO17, FGF5, FOSL1, FOXF1, FST, G0S2, GALNT15, GAS2L1, GBP1, GBP2, GBP3, GBP4, GBP5, GCH1, GDF15, GJA1, GK5, GMPR, GPR176, GREM1, HBEGF, HDAC9, HECW2, HERC5, HERC6, HES6, HIF1A, HIF3A, HIVEP2, HLA-A, HLA-B, HLA-F, HMGCS1, HSH2D, ICAM1, IER3, IFI35, IFI44, IFIH1, IFIT2, IFIT3, IFIT5, IKBKE, IL15RA, IL1A, IL1B, IL1RN, IL24, IL32, IL4I1, IL6, IL6R, IL7R, INHBA, INSIG1, IRAK2, IRF1, ISG20, ITGA2, JADE1, JAG1, JAK3, JDP2, JUN, JUNB, KBTBD8, KLF4, LACC1, LAMB3, LAMC2, LAMP3, LAP3, LDLR, LGALS9, LGMN, LIMS2, LIPG, LPAR6, LRG1, LRRC32, LTA, LTB, LYN, LYST, MAFF, MAOA, MARCKS, MDK, METRN, MLKL, MSX1, MT2A, MX1, MX2, MXD4, MYD88, MYO10, MYO1B, NAMPT, NAV3, NBN, NCEH1, NCOA7, NDRG3, NEBL, NEURL3, NFE2L3, NFIA, NFKB1, NFKB2, NFKBIA, NFKBIE, NFKBIZ, NID1, NIPAL3, NKX3-1, NOCT, NPR3, NR4A2, NT5C2, NT5C3A, NT5E, NUAK2, NUB1, OAS1, OAS2, OASL, P2RX4, P2RX7, PACSIN3, PANX1, PARD6A, PARP14, PDE10A, PDE4A, PDE4B, PDGFRL, PDP1, PDZD2, PECR, PHF11, PHLDA1, PHLDB2, PLA1A, PLA2G4C, PLA2R1, PLAU, PLAUR, PLD1, PLEKHA4, PLPP3, PMAIP1, PNPT1, POU2F2, PPM1K, PRR15, PRR7, PSMB9, PSTPIP2, PTX3, RAB11FIP1, RAB3D, RAB8B, RALGAPA2, RAPGEF5, RELB, RHBDF2, RICTOR, RIGI, RIPK2, RIPOR3, RND1, RND3, RNF187, RNF19B, RNF213, RNF41, RRAD, RSAD2, RTP4, SAA1, SAA2, SAMD9, SAMD9L, SAT1, SCARB2, SCD5, SECTM1, SELE, SEMA3A, SEMA3C, SEMA3D, SEMA6C, SERPINB8, SERPINB9, SERPINE2, SFN, SGIP1, SHE, SLC11A2, SLC12A2, SLC12A7, SLC15A3, SLC16A12, SLC16A6, SLC25A28, SLC26A2, SLC2A6, SLC43A3, SLFN5, SMAD6, SMIM10, SMOX, SOD2, SOX17, SP110, SQLE, SQOR, SQSTM1, STAP2, STAT1, STAT2, STC2, STEAP1B, STK10, SULT1A1, SYNE1, TAP1, TENT5A, TFAP4, TFPI2, THBS1, THEM6, THEMIS2, THRA, THSD1, TIFA, TIMP4, TLR2, TLR3, TM4SF1, TMEM156, TMEM171, TMEM217, TMEM229B, TMEM87B, TMT1A, TNF, TNFAIP2, TNFAIP3, TNFAIP6, TNFAIP8, TNFSF10, TNFSF13B, TNIP1, TRAF1, TRAFD1, TRANK1, TRIB1, TRIM21, TRIM22, TRIM5, TSC22D3, USP18, USP54, UXS1, VCAM1, VPS26B, WARS1, WSCD1, WTAP, XBP1, XRN1, ZBTB16, ZBTB18, ZC3H12A, ZC3H12C, ZFPM2, ZHX3, ZNF48, ZNF697
Column: 41598_2019_55409_MOESM2_ESM.xlsx-Common_DEGs_NM_and_MafA-Unnamed_1
Caption: 726 genes were found to be differentially expressed in MafA exposed cells (Supplementary dataset **S2**)  Supplementary dataset 2

Genes (105): ABCA1, ADGRG1, ADM, ANGPT2, AREG, BCL6, BIRC3, C1R, C1RL, C1S, C3, CCDC71L, CCL2, CCL20, CCL5, CEACAM1, CLDN14, CLEC4E, CNKSR3, COXFA4L3, CSF1, CTSS, CXCL1, CXCL10, CXCL11, CXCL2, CXCL3, CXCL5, CXCL6, CXCL8, DEPP1, DNER, DSE, ESM1, FBLN5, FBXO32, G0S2, GALNT15, GBP2, GBP5, GIMAP4, HAPLN3, HECW2, HLA-F, ICAM1, IGFBP1, IGFBP3, IL18R1, IL24, IL32, IL33R, IL4I1, IL6, IL7R, IRAK2, IRF6, ISG20, ITPKC, JAK3, JUNB, KCTD8, LACC1, LAMB3, LAMP3, LGALS9, LIPG, LRG1, LTB, MX2, MYCT1, NAMPT, NEURL3, NFKBIA, NFKBIE, NRCAM, PID1, PLA1A, PLA2G4C, PSTPIP2, PTX3, RAPGEF5, RELB, RTP4, SAA1, SAA2, SERPINE2, SHISA3, SLC16A6, SLC2A6, SLPI, SOCS3, SUSD6, TFPI, TFPI2, TLR2, TM4SF1, TNFAIP2, TNFAIP3, TNFAIP6, TNFSF10, TNFSF13B, TRAF1, VCAM1, VWA5A, ZC3H12A
Column: 41598_2019_55409_MOESM2_ESM.xlsx-BMECs_Non-related_ligand-Unnamed_1
Caption: 726 genes were found to be differentially expressed in MafA exposed cells (Supplementary dataset **S2**)  Supplementary dataset 2

Genes (106): ABCA1, ADGRG1, ADM, ANGPT2, AREG, BCL6, BIRC3, C1R, C1RL, C1S, C3, CCDC71L, CCL2, CCL20, CCL5, CEACAM1, CLDN14, CLEC4E, CNKSR3, COXFA4L3, CSF1, CTSS, CXCL1, CXCL10, CXCL11, CXCL2, CXCL3, CXCL5, CXCL6, CXCL8, DEPP1, DNER, DSE, ESM1, FBLN5, FBXO32, G0S2, GALNT15, GBP2, GBP5, GIMAP4, HAPLN3, HECW2, HLA-F, ICAM1, IGFBP1, IGFBP3, IL18R1, IL24, IL32, IL33R, IL4I1, IL6, IL7R, IRAK2, IRF6, ISG20, ITPKC, JAK3, JUNB, KCTD8, LACC1, LAMB3, LAMP3, LGALS9, LIPG, LRG1, LTB, MX2, MYCT1, NAMPT, NEURL3, NFKBIA, NFKBIE, NRCAM, PID1, PLA1A, PLA2G4C, PSTPIP2, PTX3, RAPGEF5, RELB, RTP4, SAA1, SAA2, SERPINE2, SHISA3, SLC16A6, SLC2A6, SLPI, SOCS3, SOD2, SUSD6, TFPI, TFPI2, TLR2, TM4SF1, TNFAIP2, TNFAIP3, TNFAIP6, TNFSF10, TNFSF13B, TRAF1, VCAM1, VWA5A, ZC3H12A
Column: 41598_2019_55409_MOESM2_ESM.xlsx-BMECs_Non-related_ligand-Unnamed_2; 41598_2019_55409_MOESM2_ESM.xlsx-BMECs_Non-related_ligand-Unnamed_5
Caption: 726 genes were found to be differentially expressed in MafA exposed cells (Supplementary dataset **S2**)  Supplementary dataset 2

Genes (81): ABCA1, ANGPT2, BCL6, BIRC3, C1R, C1S, C3, CCDC71L, CCL2, CCL20, CCL5, CEACAM1, CLDN14, CLEC4E, CNKSR3, COXFA4L3, CSF1, CTSS, CXCL1, CXCL10, CXCL11, CXCL2, CXCL3, CXCL5, CXCL6, CXCL8, DNER, DSE, ESM1, G0S2, GALNT15, GBP2, GBP5, HECW2, HLA-F, ICAM1, IL24, IL32, IL4I1, IL6, IL7R, IRAK2, ISG20, JAK3, JUNB, LACC1, LAMB3, LAMP3, LGALS9, LIPG, LRG1, LTB, MX2, NAMPT, NEURL3, NFKBIA, NFKBIE, PLA1A, PLA2G4C, PSTPIP2, PTX3, RAPGEF5, RELB, RTP4, SAA1, SAA2, SERPINE2, SLC16A6, SLC2A6, TFPI2, TLR2, TM4SF1, TNFAIP2, TNFAIP3, TNFAIP6, TNFSF10, TNFSF13B, TRAF1, VCAM1, VWA5A, ZC3H12A
Column: 41598_2019_55409_MOESM2_ESM.xlsx-Common_DEGs_MafA_Non-related-Common_DEGs_from_hBMECs_incubated_with_MafA_or_non-related_ligand_of_S_pneumoniae_control
Caption: 726 genes were found to be differentially expressed in MafA exposed cells (Supplementary dataset **S2**)  Supplementary dataset 2

Genes (82): ABCA1, ANGPT2, BCL6, BIRC3, C1R, C1S, C3, CCDC71L, CCL2, CCL20, CCL5, CEACAM1, CLDN14, CLEC4E, CNKSR3, COXFA4L3, CSF1, CTSS, CXCL1, CXCL10, CXCL11, CXCL2, CXCL3, CXCL5, CXCL6, CXCL8, DNER, DSE, ESM1, G0S2, GALNT15, GBP2, GBP5, HECW2, HLA-F, ICAM1, IL24, IL32, IL4I1, IL6, IL7R, IRAK2, ISG20, JAK3, JUNB, LACC1, LAMB3, LAMP3, LGALS9, LIPG, LRG1, LTB, MX2, NAMPT, NEURL3, NFKBIA, NFKBIE, PLA1A, PLA2G4C, PSTPIP2, PTX3, RAPGEF5, RELB, RTP4, SAA1, SAA2, SERPINE2, SLC16A6, SLC2A6, SOD2, TFPI2, TLR2, TM4SF1, TNFAIP2, TNFAIP3, TNFAIP6, TNFSF10, TNFSF13B, TRAF1, VCAM1, VWA5A, ZC3H12A
Column: 41598_2019_55409_MOESM2_ESM.xlsx-Common_DEGs_MafA_Non-related-Unnamed_1
Caption: 726 genes were found to be differentially expressed in MafA exposed cells (Supplementary dataset **S2**)  Supplementary dataset 2

Paper: PMC6904618 (part 2 of 2)
